Paper: PMC10832475
Gene lists read by software from the paper's tables and supplementary files (Rummagene). Names were converted to human gene symbols, whatever the organism studied; row order is not kept.

Column: mmc1.docx-0-Gene_symbol; mmc1.docx-1-Gene_symbol
Genes (5): TRPV6, TPCN2, TRPV4, TRPM7, P2RX4
